Paper: PMC6331453
Source: Rummagene, which extracts columns of genes from supplementary tables. Genes are given as human symbols even where the study used another organism, and not in the table's order.

Column: fimmu-09-03047.nxml--Gene
Caption: disease. An overview of individual genetic defects and associated PIDs is given in Table **1**  Mutations in IRFs and STATs, functional impact, and associated PID/infectious phenotypeIRF3IRF7IRF8IRF9STAT1STAT3STAT5B
Genes (7): IRF3 STAT5B STAT1 IRF8 IRF9 IRF7 STAT3
